Paper: PMC12891219
Gene lists read by software from the paper's tables and supplementary files (Rummagene). Names were converted to human gene symbols, whatever the organism studied; row order is not kept.

Column: bmr.0279.f1.docx-0-IL1β
Genes (7): VEGFA, IL4, IL13, EGF, GAPDH, IL6, FGF7
